Paper: PMC6145907
Source: Rummagene, which extracts columns of genes from supplementary tables. Genes are given as human symbols even where the study used another organism, and not in the table's order.

Column: 41598_2018_Article_32411.nxml--Genes
Caption: RT-PCR was performed using the primer/probe sets system (the sequences are listed in Table **1**)  Primer sequences and probes used in this studyIL-6TNF-αTLR4NF-κB18SCCL2HO-1Sirt1NLRP3
Genes (5): IL6 HMOX1 CCL2 TLR4 NLRP3
